Paper: PMC400681
Gene lists read by software from the paper's tables and supplementary files (Rummagene). Names were converted to human gene symbols, whatever the organism studied; row order is not kept.

Column: bcr784.nxml--Unnamed_0; bcr784.nxml--Gene
Caption: The comparison of median mRNA levels in tumors from patients without relapse (n = **6**)  Relationships between the prognostic (± relapses) and the mRNA levels of the seven selected genes in 97 estrogen receptor alpha-positive breast tumorsCYP2A6CYP2B6FMO5GSTM3SULT2B1NAT1ABCC11
Genes (7): ABCC11, CYP2A6, CYP2B6, FMO5, GSTM3, NAT1, SULT2B1
